Source: Rummagene, which extracts columns of genes from supplementary tables. Genes are given as human symbols even where the study used another organism, and not in the table's order.

Genes (8): SRC, KRAS, PIK3CA, ATM, GNAS, FLT1, TP53, APC
Column: fonc-11-772225.nxml--Gene
Caption: APC (92.3%), TP53 (75%), KRAS (50%), GNAS (31%), PICK3CA (27%), and NOTCH (23%) ( **Table 2**)  Prevalence of mutated genes in Hispanic patients with metastatic colorectal cancer in our study cohort compared to other databases(M1)n = 52%APCTP53KRASGNASPIK3CANOTCHATMFLTSRCMLL2

Paper: PMC8819001
